Paper: PMC10978656
Gene lists read by software from the paper's tables and supplementary files (Rummagene). Names were converted to human gene symbols, whatever the organism studied; row order is not kept.

Column: Table_3.XLS-rMP_final_res-non_Signif_Snw_Genes
Genes (28): EP300 EIF4A3 BTRC TRAF6 RAB7A PSMD14 MYH9 TP53 ELAVL1 LATS1 EIF6 MOGS HSPB1 CASP8 DDB1 HK1 COX4I1 CDC5L ACO2 TUBB SQSTM1 HDAC2 MDM2 ENO1 AKT1 PABPC1 RPL31 PRKCA

Column: Table_3.XLS-Sheet1-non_Signif_Snw_Genes
Genes (5): SQSTM1 HSPB1 AKT1 RAB7A TRAF6
